Paper: PMC7254001
Gene lists read by software from the paper's tables and supplementary files (Rummagene). Names were converted to human gene symbols, whatever the organism studied; row order is not kept.

Column: mmc5.xlsx-Prot_and_meta_matrix-Gene_Symbol
Caption: second test cohort containing 19 COVID-19 patients (Figure 1; Table 1; Tables S1 and **S5**)  Table S5. The Protein Matrix (22 Features) and Metabolite Matrix (7 Features) for 19 Patients (7 Severe and 12 Non-severe) in the Test Cohort (C3), Related to Figure 1
Genes (22): ALB C6 C9 CFB CLEC3B CPN1 CRP F5 HABP2 HP ITIH3 LBP LCP1 LRG1 LUM OAF PGLYRP2 SAA1 SAA2 SERPINA10 SERPINA3 SERPING1
